Gene lists read by software from the paper's tables and supplementary files (Rummagene). Names were converted to human gene symbols, whatever the organism studied; row order is not kept.

Genes (47): ACP5, ADA2, BACH2, C1QA, C1QB, C1QC, C1R, C1S, C2, C3, C4A, C4B, CYBB, DNASE1, DNASE1L3, DNASE2, DOCK8, FAS, FASLG, FCN3, IFIH1, IKZF1, ISG15, KRAS, LRBA, MAN2B1, NLRC4, NRAS, P2RY8, PACSIN1, PEPD, PIK3CD, PRKCD, PTPN11, RAF1, RNASEH2A, RNASEH2B, RNASEH2C, SAMHD1, SAT1, SHOC2, SLC7A7, STING1, TLR7, TNFAIP3, TREX1, UNC93B1
Column: EMS206315-supplement-Supplementary_Table_2.xlsx-SLE_monogenic_genes_list-49_SLE_monogenic_gene_list

Genes (190): ACAP1, AHNAK2, AIF1, ANKRD16, ANKRD27, APOLD1, ARHGAP15, ARHGAP27, ARHGAP31, ARID3A, ARID5B, ARL11, ATG16L1, ATG16L2, ATG5, ATXN1, ATXN2, BANK1, BBIP1, BCL2L11, BLK, BLTP3A, BTN2A1, BTN3A2, C12orf42, C1QTNF12, CABP1, CAMK1D, CAPSL, CARMIL1, CCL22, CD226, CD44, CD58, CDH1, CDH23, CDHR5, CDKN1B, CHD9, CLEC16A, CLNK, CMC1, COQ2, CPNE5, CSK, CSNK2A2, CTLA4, DDX6, DGKQ, DOT1L, DRAM1, DSE, DUSP22, EIF4H, ELF1, ELF3, ETS1, ETV3, FAM193A, FAP, FBN2, FBRSL1, FCGR2A, FCGR3A, FCHSD2, FCRL5, FLI1, FNIP1, GPR173, GPR19, GPX3, GRB2, GTF2H1, GTF2I, GTF2IRD1, HEATR3, HIP1, IFNB1, IFNE, IFNLR1, IKBKE, IKZF2, IL10, IL12RB2, IL7R, IPCEF1, IQCN, IRAK1, IRF1, IRF4, IRF5, IRF7, IRF8, ITGAM, ITGAX, JAK2, JAZF1, JUND, KAT8, KCP, KCTD6, KLF2, LAT2, LBH, LCT, LEF1, LINGO1, LRRC25, LRRK1, MAMLD1, MFHAS1, MICB, MROH9, MTF1, MUC21, NAB1, NCF1, NCF2, NCOA2, NEMP2, NEURL4, NR4A3, ORMDL3, P2RY2, PAQR3, PARP11, PCDH15, PDCD5, PDHB, PDHX, PEX2, PGS1, PHRF1, PLCL1, PLD4, PRRX1, PTGER4, PTPN22, PTPRC, PTTG1, PXK, RABGAP1L, RAD51B, RASGRP1, RCBTB1, RERE, RGS1, RGS21, RSBN1, SCAMP5, SIRPB1, SIRPD, SLC15A4, SLC29A3, SLC6A16, SMG7, SMYD3, SPMIP7, SPRED2, SSBP4, ST8SIA4, STAB2, STAT4, STN1, TAOK3, TARBP1, TCF7, TEAD2, TIMMDC1, TMEM116, TMEM86B, TNFAIP3, TNFRSF13B, TNFSF4, TNIP1, TNIP2, TNPO3, TNXB, TPCN2, TRAF3, TYK2, UBAC2, UBE2L3, USP18, VDAC1, WDFY4, XKR6, ZFP57, ZFP90, ZNF365
Column: EMS206315-supplement-Supplementary_Table_2.xlsx-SLE_GWAS_genes_list-213_SLE_GWAS_gene_list

Genes (63): ABHD6, ACP5, ADA2, BANK1, BLK, BLTP3A, C1QA, C1QB, C1QC, C1R, C1S, C2, C4A, C4B, CSK, DNASE1, DNASE1L3, DNASE2, ETS1, FASLG, FCGR2A, IFIH1, IKBKE, IKZF1, IL10, IRF5, IRF7, ISG15, ITGAM, JAZF1, KRAS, LBH, MAN2B1, NCF2, PEPD, PRKCD, PTPN11, PTPN22, PXK, RAD51B, RIGI, RNASEH2A, RNASEH2B, RNASEH2C, SAMHD1, SH2B3, SHOC2, SKP1, SLC15A4, SLC7A7, SMG7, SPRED2, STAT4, STING1, TNFAIP3, TNIP1, TREX1, TYK2, UBE2L3, UNC93B1, USP18, WDFY4, ZFP90
Column: EMS206315-supplement-Supplementary_Table_2.xlsx-SLE_eQTL_genes-64_well-established_SLE_genes_colocalized_with_eQTL_signals

Genes (89): A2ML1, ABLIM3, ACTR5, ADAM22, AGO1, ANKRD1, ASAP1, ATG9B, ATRNL1, CES1, CFL1, CNN3, CNOT2, COL1A1, COL1A2, CRYAB, CTBP1, CUL2, DAND5, DHX15, DHX8, DLC1, DSTN, ELMOD2, EPC1, EREG, ERI3, FRY, GADD45A, GAL3ST1, GALNT2, GFM2, GPR85, GPRC5C, GTF2F1, KRTAP9-4, LILRA6, LRPPRC, LRRC37B, MCM10, MYL12B, NAA15, NBEA, NQO1, NRAS, NRXN2, OR10D3, OR6C65, P2RY8, PACRG, PATJ, PDE12, PHRF1, PKM, PLAGL1, PLEC, PLEKHG4, PNRC1, PPARGC1B, PROM1, RASAL1, RIMS1, RYR2, S100A10, S100A4, S100A6, SERF2, SLC2A8, SLC35G5, SLC51B, SLITRK3, SMARCA4, SMYD2, SPARC, STAB2, TAGLN, TET2, TIMCC, TLX3, TNRC6B, TPM2, TRIOBP, TRPC3, UPK3B, VIM, WDR44, WNT6, ZNF232, ZNF98
Column: EMS206315-supplement-Supplementary_Table_4.xlsx-Genes_with_de_novo_variants-Gene

Genes (104): ACAP1, AFF1, ANKRD27, APOLD1, ARHGAP15, ARHGAP27, ARHGAP31, ARID3A, ARID5B, ARL11, ATG16L2, ATXN2, BANK1, BBIP1, BLTP3A, BTN2A1, CD226, CD44, CD58, CDH1, CDH23, CDHR5, CHD9, CLNK, CSK, CTLA4, DGKQ, DOT1L, DSE, ELF1, ELF3, ETV3, FAM193A, FAP, FBN2, FBRSL1, FCGR3A, FCHSD2, FLI1, FNIP1, GTF2H1, GTF2I, HIP1, IFNE, IFNLR1, IKBKE, IL10, IQCN, IRF1, IRF5, ITGAM, ITGAX, JAK2, LAT2, LCT, LRRC25, LRRK1, MAMLD1, MARS2, MCM6, MTF1, MUC21, NCF1, NCF2, NCOA2, NEURL4, P2RY2, PCDH15, PDCD5, PEX2, PGS1, PHRF1, PLCL1, PLD4, PTGER4, PTPN22, PTPRC, PTTG1, PXK, RASGRP1, RERE, RGS1, RSBN1, SCAMP5, SIRPD, SLC15A4, SLC29A3, SLC6A16, SMG7, SMYD3, STAB2, STAT4, STIM1, TAOK3, TARBP1, TEAD2, TMEM116, TNFRSF13B, TNIP2, TNXB, TYK2, USP18, WDFY4, ZFP90
Column: EMS206315-supplement-Supplementary_Table_4.xlsx-SLE_GWAS_genes-Gene

Genes (18): ACP5, C3, C4A, C4B, CYBB, DNASE1, DOCK8, FAS, IFIH1, LRBA, MAN2B1, NLRC4, PACSIN1, RIGI, RNASEH2B, RNASEH2C, SAMHD1, SLC7A7
Column: EMS206315-supplement-Supplementary_Table_4.xlsx-SLE_monogenic_genes-Gene

Genes (1440): A2M, AAMP, ABCA12, ABCA3, ABCA4, ABCB11, ABCC11, ABCC6, ABCG4, ABHD5, ABL1, ABTB2, ACAN, ACIN1, ACOX3, ACSL3, ACSM1, ACSM6, ACTB, ACTL7A, ACTL7B, ACTN1, ACY3, ACYP2, ADAD2, ADAM10, ADAM18, ADAM23, ADAMTS10, ADAMTS16, ADAMTSL4, ADARB1, ADCY2, ADCY8, ADD3, ADGB, ADGRA1, ADGRB3, ADGRE1, ADGRG4, ADGRL4, ADH6, ADPGK, ADRA2B, ADRA2C, ADRM1, ADSL, AFDN, AFF4, AGAP3, AGBL5, AGO2, AGPAT3, AGPAT4, AGPAT5, AGTPBP1, AHCYL2, AHNAK, AHNAK2, AIFM1, AK1, AKAP13, ALG6, ALK, ALKBH3, ALOX12, ALPK1, ALPK3, AMH, AMIGO2, ANGPTL6, ANK2, ANKIB1, ANKRD34B, ANKRD44, ANKRD55, ANO10, ANO6, ANO9, ANP32A, ANPEP, APEX2, APMAP, APOA2, ARAP3, ARFGAP1, ARFGEF3, ARHGAP12, ARHGAP21, ARHGAP26, ARHGAP31, ARHGAP32, ARHGAP4, ARHGEF10, ARHGEF10L, ARHGEF11, ARL6IP4, ARMC1, ARMC12, ARMC5, ARMH3, ARNT2, ARPC1B, ARPP21, ASAP3, ASCC3, ASIC3, ASNSD1, ASXL1, ATF4, ATG14, ATOSA, ATP10A, ATP13A1, ATP13A5, ATP2C2, ATP5F1B, ATP6V1D, ATRX, ATXN2, BAMBI, BAX, BAZ2B, BCL2L11, BCLAF3, BCORL1, BECN1, BICRA, BIN3, BIRC3, BIRC6, BLTP2, BLTP3B, BRD2, BRD8, BRINP3, BSG, BSN, BTNL8, BTNL9, BYSL, C11orf42, C11orf87, C14orf93, C16orf82, C3orf52, C5, CA12, CA7, CABP5, CACNA1D, CACNA1E, CACNA1H, CADPS, CAMK2B, CAMK4, CAMTA2, CAND2, CANT1, CAPN1, CAPN15, CAPRIN2, CASZ1, CATSPERD, CAVIN2, CBFA2T2, CBLN3, CBX5, CC2D1A, CCDC112, CCDC13, CCDC14, CCDC15, CCDC171, CCDC183, CCDC191, CCDC39, CCDC7, CCDC8, CCL1, CCNT2, CCR9, CCSER2, CCT6A, CD19, CD200R1, CD22, CD248, CD72, CDC123, CDC42BPA, CDC7, CDCA7L, CDH16, CDH3, CDHR5, CDK13, CDK14, CELSR1, CENPN, CEP120, CEP290, CEP83, CERS2, CERS4, CES3, CFAP43, CFAP44, CFAP47, CFAP52, CFAP57, CFAP65, CFTR, CHD3, CHD6, CHI3L1, CHL1, CHN2, CHRM4, CHRNA1, CHST2, CILK1, CIT, CKMT2, CLASRP, CLDND1, CLHC1, CLPX, CLUH, CLVS2, CNGA1, CNNM2, CNOT3, CNOT4, CNTN1, CNTN5, CNTN6, CNTNAP5, CNTRL, COBLL1, COL11A1, COL12A1, COL4A6, COL6A3, COL6A5, COLGALT1, COPG1, COPG2, COQ8B, CORO2A, CPA4, CPED1, CPLANE1, CPM, CPO, CPSF4, CPZ, CRIM1, CRIP3, CRKL, CRLF2, CRTC1, CRYZ, CSDE1, CSF1R, CSF2RB, CSNK1D, CSNK1G3, CSRNP2, CSRNP3, CST11, CTNND2, CTSB, CTXN3, CUBN, CUL4A, CWF19L2, CX3CR1, CXADR, CYFIP1, CYLD, CYP27C1, CYP4A22, CYP4F12, CYRIA, CYTH4, CYTIP, DAB1, DAGLB, DCAF12L1, DCC, DCHS2, DCLRE1B, DCLRE1C, DCST2, DCX, DDB1, DDC, DDX1, DDX25, DDX50, DGAT2L6, DGKD, DGKG, DGKH, DHCR7, DHPS, DHX15, DHX30, DHX37, DHX57, DIP2B, DIP2C, DLGAP3, DMXL1, DNAH2, DNAH5, DNAH7, DNASE1, DNMBP, DNMT1, DOCK10, DOCK11, DOCK2, DOCK4, DOCK8, DOCK9, DOP1B, DPEP2, DPF3, DPP4, DRC10, DRC5, DRC7, DRD1, DSCAM, DST, DTYMK, DYNC2H1, DYNC2I1, DZANK1, EBF2, EBI3, ECM1, EDC3, EDEM2, EDNRB, EEF1D, EEF2, EGR1, EIF3G, EIF3H, EIF4G1, ELFN2, ELMOD1, ELOVL3, ENAM, ENDOV, ENOX2, ENPP5, ENTREP1, EP300, EPB41L3, EPC1, EPG5, EPHA7, EPHB1, EPHB6, EPM2AIP1, EPN2, EPOR, EQTN, ERGIC3, ESF1, ESPNL, ESRP2, ESYT2, EVL, EVPL, EXOC2, FAH, FAM117B, FAM133B, FAM171A2, FAM184B, FANCA, FASTKD5, FAT1, FAT4, FBN1, FBXL12, FBXL15, FCGBP, FCN2, FCRL3, FEM1C, FER1L6, FGD5, FGFR2, FGFR3, FGL1, FGR, FHL1, FIP1L1, FKBP6, FLII, FLNB, FLOT2, FN1, FNDC1, FOXD3, FOXK2, FOXS1, FPR3, FRYL, FSAF1, FZD10, G3BP1, GALNT17, GAPVD1, GARIN6, GART, GASK1B, GATAD2A, GBA2, GBP7, GCNT2, GDF9, GFPT2, GGA3, GGN, GGT7, GH2, GIMAP6, GIMAP8, GK5, GLCCI1, GLI1, GLI2, GLIS1, GLIS3, GLP1R, GLRX3, GLYAT, GMNC, GMPPA, GMPR2, GNA11, GNA14, GNL2, GNL3, GNPAT, GOLGB1, GPAT2, GPATCH8, GPBP1, GPCPD1, GPHA2, GPR119, GPR171, GPR82, GPRC6A, GRAMD1C, GRAMD4, GRIK1, GRIN1, GRK5, GRK6, GRM4, GRM8, GTF3C1, GTF3C3, GYG1, GZMA, H1-8, H3C8, H4C8, HABP2, HAPSTR1, HCN2, HDAC7, HDC, HDGFL2, HEATR5B, HEG1, HELZ2, HEMGN, HERC6, HHIPL2, HIP1R, HIPK1, HIVEP1, HIVEP2, HK2, HMCN1, HMGB4, HMGCR, HMGCS2, HNRNPAB, HNRNPK, HNRNPLL, HPS6, HPSE, HS3ST6, HSPA13, HTT, HYCC1, IAH1, IARS1, ICAM2, IFNA4, IFNLR1, IFT140, IFT172, IGF2R, IGFLR1, IGFN1, IGSF1, IGSF10, IGSF9B, IL12RB1, IL16, IL6R, INMT, INPP4B, INPP5K, INSRR, INSYN2A, IPMK, IPO4, IPO7, IQGAP2, IRAK2, ITGA11, ITGB1, ITGB3, ITIH1, ITM2C, ITPRID1, ITPRIPL1, ITSN2, JAKMIP1, JMJD1C, KANK1, KANK2, KANSL1L, KAT6A, KAZALD1, KCNH1, KCNK17, KCNT2, KCTD14, KCTD16, KDM1B, KDM4A, KDM5B, KDM5C, KDM8, KIAA0319L, KIAA0753, KIF11, KIF14, KIF1A, KIF21A, KIF21B, KIF3C, KIF4B, KIF6, KIR2DS4, KLC2, KLF11, KLF15, KLHDC10, KLHL17, KLHL20, KLHL21, KLHL36, KLK9, KMT2B, KMT2D, KMT2E, KPNA7, KRABD2, KRT24, KRT38, KRT72, KRT82, KRTAP10-4, KRTAP5-6, KRTAP5-7, KRTAP9-8, LAMA1, LAMA2, LAMA4, LAMC1, LAMC2, LARGE2, LARP4B, LATS1, LBP, LCE3A, LCOR, LDB3, LDLR, LFNG, LGALS8, LGR5, LIG3, LMBRD1, LMOD1, LMTK2, LMX1A, LNX2, LONP1, LPA, LPCAT3, LPP, LRP1, LRP2, LRP5, LRP6, LRPPRC, LRRC10, LRRC31, LRRC37A3, LRRC42, LRRC75B, LRRK1, LRRTM3, LRTOMT, LRWD1, LSS, LTBP3, LTF, LUC7L, LUZP4, LZTR1, MACC1, MACF1, MADCAM1, MADD, MAGEC1, MAGI1, MAML3, MAN2A1, MAOA, MAP1B, MAP2, MAP2K3, MAP6D1, MAP9, MAPK8, MAPK8IP1, MAPK9, MBD3, MBNL1, MBTD1, MCEMP1, MCM5, MCPH1, MED10, MED12, MED12L, MED13L, MED23, MEF2D, MEGF8, MEPCE, MIB2, MIS18BP1, MITF, MKNK2, MLF2, MLXIP, MMP15, MOB3C, MOV10, MOV10L1, MPHOSPH9, MROH2B, MRPL48, MRPL54, MRPS27, MRS2, MRTFB, MTCL3, MTF1, MTFR1, MTNR1B, MUC13, MUC16, MUC2, MUC4, MUC5B, MUC6, MUSK, MX2, MYBBP1A, MYBL2, MYBPC2, MYCBPAP, MYD88, MYH6, MYH7B, MYH9, MYO1A, MYO1B, MYO1C, MYO1H, MYO3A, MYO5B, MYOM2, MYPN, N4BP1, NAA38, NAA40, NAALAD2, NACAD, NAP1L4, NAT1, NAV3, NBEA, NBEAL2, NCAM1, NCAPD3, NCAPH, NCKAP1L, NCKAP5, NCOA4, NCOA5, NCOR2, NCR1, NDC80, NDUFA10, NDUFA8, NDUFAF6, NDUFV3, NECAB3, NEFH, NEK6, NELFB, NELL1, NEXMIF, NF1, NFE2L3, NFIC, NFKBID, NLGN3, NLN, NLRP2, NLRP7, NMBR, NME6, NOBOX, NOD2, NOM1, NOP2, NOS1, NOS3, NPHP4, NPNT, NPTX2, NPTXR, NPY5R, NR1I2, NRIP1, NRK, NSD1, NSL1, NSUN6, NT5E, NTRK2, NUDT13, NUDT16L1, NUP155, NUP210, NUP93, NXPE2, OBSCN, ODAD1, OGN, OGT, OLAH, OLFM3, OPLAH, OR10Q1, OR13F1, OR1A2, OR1F1, OR1J2, OR2B11, OR2B6, OR2F2, OR2J2, OR2M2, OR2T3, OR4C11, OR4D9, OR4M2, OR4X2, OR51I2, OR5D13, OR6B2, OR6C1, OR6C2, OR6C6, OR6M1, OR6S1, OR6V1, OR8S1, ORM1, OSBPL3, OTOP1, OTUD4, P2RX2, P2RX7, PABPC1, PABPC1L2A, PABPC1L2B, PAFAH2, PAGE3, PAK6, PAPOLA, PAQR3, PARP12, PASK, PATZ1, PBRM1, PBX2, PBXIP1, PCCB, PCDH20, PCDH7, PCDHB16, PCDHGA11, PCED1A, PCLO, PCM1, PCNX3, PCOLCE2, PCSK4, PCSK7, PCYOX1, PDCD11, PDCD4, PDE4DIP, PDLIM4, PDS5A, PDXDC1, PDZD2, PELP1, PENK, PEX1, PFKFB1, PFKM, PGAM5, PGC, PGM3, PHC3, PHF10, PHF8, PHKA2, PHLDB3, PHOX2B, PI4K2A, PIAS4, PIDD1, PIEZO1, PIGQ, PIK3C2A, PIK3CG, PIK3R4, PIP5KL1, PIPOX, PITRM1, PKD1L2, PKHD1, PKP4, PLA2G12B, PLCH1, PLCXD1, PLEKHA7, PLEKHG3, PLEKHG4B, PLIN4, PLOD1, PLXNA3, PLXNA4, PLXNB1, PLXND1, PMEL, PNKP, PNPLA2, PNPLA6, PNPLA8, POC5, POGK, POGZ, POLI, POLR1E, POLR2A, POLR2B, POP5, PORCN, POSTN, POTEG, PPARD, PPAT, PPFIA1, PPP1R3C, PPP2R1B, PPP2R5A, PPP4R4, PPRC1, PRAG1, PRC1, PRCP, PRDM16, PRELP, PREX2, PRICKLE2, PRICKLE3, PRKAR1B, PRKCA, PRKCB, PRKX, PROKR2, PRORP, PRPF39, PRPF4, PRPF8, PRPS2, PRR16, PRR27, PRSS23, PRSS3, PRSS38, PRSS41, PSEN2, PSG5, PSME3IP1, PTCD3, PTCH1, PTGER3, PTGES2, PTOV1, PTPN12, PTPN3, PTPRF, PTPRJ, PTPRN2, PTPRU, PUSL1, PXK, PYDC1, QTRT1, R3HDM1, R3HDM2, RAB30, RAB3GAP2, RABEP1, RABGAP1, RABGEF1, RAD52, RALGAPA1, RALGAPA2, RALGAPB, RAMP3, RANBP2, RANBP9, RAPGEF2, RAPGEF4, RAPGEF6, RAPH1, RAPSN, RARA, RASA2, RB1CC1, RBM14, RBM26, RBP7, RC3H1, RECQL5, REEP2, RELN, RERE, RETREG3, RFX3, RFX4, RGS19, RGS5, RGS7, RHBDF2, RHEBL1, RHOBTB2, RIC1, RIC8A, RILPL2, RIMBP2, RIMS3, RINL, RIPOR1, RIPOR2, RIT2, RLN2, RMND1, RNF123, RNF141, RNF144A, RNF213, RNF31, RNF40, RNF43, RNF6, RNH1, ROBO3, ROBO4, RPAP2, RPE65, RPS6KL1, RPTN, RRAGB, RSPH4A, RSRC1, RSU1, RTCB, RTN4RL1, RUSC2, RYR3, S100G, SACK1G, SAMD8, SAMM50, SASH1, SBNO2, SBSN, SCAPER, SCARB1, SCCPDH, SCIN, SCMH1, SCN10A, SCN1A, SCN2A, SCN3A, SCN5A, SCNN1D, SCNN1G, SCOC, SCP2, SCRIB, SCYL1, SDHA, SDK1, SDK2, SEC24A, SELENBP1, SELP, SEMA3E, SEMA3F, SEMA5B, SENP6, SEPTIN9, SERAC1, SERPINB4, SERPINC1, SESN3, SET, SETD1B, SETD5, SETD7, SF3B1, SF3B3, SGTB, SH3GL1, SH3RF3, SHC2, SHCBP1, SHISA2, SHMT2, SHPRH, SIDT2, SIGLEC9, SIK1, SIN3A, SIRT4, SKA2, SKOR1, SLAMF6, SLC12A4, SLC12A8, SLC13A2, SLC16A13, SLC17A6, SLC17A7, SLC17A9, SLC23A3, SLC24A1, SLC24A3, SLC25A26, SLC25A28, SLC25A6, SLC26A7, SLC27A5, SLC2A1, SLC30A6, SLC30A9, SLC37A2, SLC38A7, SLC39A5, SLC43A1, SLC45A2, SLC4A10, SLC4A8, SLC52A2, SLC5A3, SLC5A9, SLC6A17, SLC6A3, SLC6A9, SLC7A2, SLC7A7, SLC8A1, SLC9A1, SLC9A3, SLC9A5, SLFN11, SLFN12, SLFN14, SLIT1, SLITRK2, SMC4, SMC5, SMCR8, SMG5, SMG7, SNAP91, SNAPIN, SNED1, SNRNP200, SNX25, SNX29, SOAT1, SORL1, SOX9, SP140, SPAG5, SPAG9, SPAST, SPATA20, SPATA31D1, SPATS1, SPDYE6, SPEG, SPG11, SPICE1, SPINDOC, SPMIP3, SPOCK3, SPRED1, SPRR3, SPRYD3, SPTA1, SPTBN2, SPTBN5, SPTLC2, SPTY2D1, SRCAP, SREBF2, SRI, SRM, SRPX, SRRM1, SRRM2, SSX5, ST13, STAB1, STAG3, STAM, STAMBP, STARD9, STEAP3, STK10, STK24, STRN, STX3, SUDS3, SUGP1, SULT1A2, SUPT16H, SV2C, SVIL, SWSAP1, SYNE1, SYNE2, SYNGAP1, SYNGR1, SYNJ2, SYNPO, SYNPR, SYT16, SYT4, SYTL3, SZT2, TAAR8, TACC2, TAF15, TAF2, TBC1D1, TBC1D10A, TBC1D15, TBC1D8B, TBCK, TBL3, TBX21, TCERG1, TCF12, TDRD5, TDRD6, TELO2, TENM1, TENM2, TENM4, TENT5C, TEP1, TESK2, TET2, TEX2, TGM3, TGM7, THADA, THAP9, THBS4, THSD7A, TLE3, TLL1, TLN1, TM9SF4, TMC1, TMC4, TMC5, TMEM100, TMEM11, TMEM14B, TMEM170B, TMEM171, TMEM174, TMEM218, TMEM258, TMEM39A, TMEM39B, TMEM69, TMEM87A, TMEM87B, TMPRSS15, TMTC2, TMX1, TNFRSF19, TNIK, TNNC1, TNPO3, TNXB, TOGARAM2, TOMM70, TOP2B, TOP6BL, TOPBP1, TPCN1, TPH1, TPRA1, TPRKB, TPSG1, TRABD, TRAM1L1, TRAPPC12, TRIM17, TRIM37, TRIM5, TRIM66, TRIM72, TRIM9, TRIP11, TRIP4, TRO, TRPS1, TSC2, TSEN34, TSPOAP1, TSSC4, TTC12, TTC27, TTC7A, TTLL1, TTLL5, TTLL9, TTN, TUBB3, TUBGCP5, TXLNG, TXNDC16, TXNL1, TYK2, TYRP1, U2AF1, UBA6, UBAC1, UBE4A, UBE4B, UBLCP1, UBR2, UBR4, UBTD2, UBTF, UBXN11, UGP2, UGT2A3, UGT2B10, UGT2B4, ULBP1, UNC5B, UPF1, UPP2, USE1, USH1C, USP28, USP34, USP47, USP49, USP5, USP54, USP7, USP8, UTP20, UTP25, VAC14, VAV2, VCAN, VCL, VCP, VIPAS39, VPS13A, VPS13B, VPS16, VPS18, VPS35L, VPS37D, VPS53, VSIG8, VSX2, VWA2, VWA8, VWDE, VWF, WASF1, WASF3, WASHC4, WDFY4, WDR19, WDR25, WDR6, WDR62, WDR87, WFIKKN2, WSB1, WSCD1, WWC2, WWP1, WWP2, XIRP2, XKRX, XPO1, XPO6, XRN1, YIF1A, ZBBX, ZBTB14, ZBTB34, ZBTB39, ZBTB40, ZBTB46, ZCCHC24, ZDBF2, ZDHHC11, ZDHHC16, ZFAT, ZFP37, ZFR2, ZFYVE26, ZHX2, ZKSCAN3, ZMYM6, ZMYND10, ZMYND8, ZNF133, ZNF138, ZNF155, ZNF185, ZNF2, ZNF229, ZNF230, ZNF235, ZNF280D, ZNF286A, ZNF319, ZNF320, ZNF345, ZNF354A, ZNF384, ZNF394, ZNF423, ZNF429, ZNF44, ZNF442, ZNF443, ZNF461, ZNF469, ZNF492, ZNF493, ZNF526, ZNF560, ZNF600, ZNF623, ZNF627, ZNF644, ZNF648, ZNF692, ZNF750, ZNF761, ZNF77, ZNF774, ZNF780A, ZNF780B, ZNF786, ZNF830, ZNF835, ZNF846, ZP1, ZSWIM4, ZW10, ZYG11A
Column: EMS206315-supplement-Supplementary_Table_5.xlsx-Sheet1-Gene_knownGene

Genes (1416): A2M, AAMP, ABCA12, ABCA13, ABCA3, ABCA4, ABCB11, ABCC11, ABCC6, ABCG4, ABHD5, ABL1, ABTB2, ACAN, ACIN1, ACOX3, ACSL3, ACSM1, ACSM6, ACTB, ACTL7A, ACTL7B, ACTN1, ACY3, ACYP2, ADAD2, ADAM10, ADAM18, ADAM23, ADAMTS10, ADAMTS16, ADAMTSL4, ADARB1, ADCY2, ADCY8, ADD3, ADGB, ADGRA1, ADGRB3, ADGRE1, ADGRG4, ADGRL4, ADH6, ADPGK, ADRA2C, ADRM1, ADSL, AFDN, AFF4, AGAP3, AGBL5, AGO2, AGPAT3, AGPAT4, AGPAT5, AGTPBP1, AHCYL2, AHNAK, AHNAK2, AIFM1, AK1, AKAP13, ALG6, ALK, ALKBH3, ALOX12, ALPK1, ALPK3, AMH, AMIGO2, ANGPTL6, ANK2, ANKIB1, ANKRD34B, ANKRD44, ANKRD55, ANO10, ANO6, ANO9, ANP32A, ANPEP, APEX2, APMAP, ARAP3, ARFGAP1, ARFGEF3, ARHGAP12, ARHGAP21, ARHGAP26, ARHGAP31, ARHGAP32, ARHGAP4, ARHGEF10, ARHGEF10L, ARHGEF11, ARL6IP4, ARMC1, ARMC12, ARMC5, ARMH3, ARNT2, ARPC1B, ARPP21, ASAP3, ASCC3, ASIC3, ASNSD1, ASXL1, ATF4, ATG14, ATOSA, ATP10A, ATP13A1, ATP13A5, ATP2C2, ATP5F1B, ATP6V1D, ATRX, ATXN2, BAMBI, BAX, BAZ2B, BCL2L11, BCLAF3, BCORL1, BECN1, BICRA, BIN3, BIRC3, BIRC6, BLTP2, BLTP3B, BRD2, BRD8, BRINP3, BSG, BSN, BTNL8, BTNL9, BYSL, C11orf42, C11orf87, C14orf93, C16orf82, C3orf52, C5, CA12, CA7, CABP5, CACNA1D, CACNA1E, CACNA1H, CADPS, CAMK2B, CAMK4, CAMTA2, CAND2, CANT1, CAPN1, CAPN15, CAPRIN2, CASZ1, CATSPERD, CAVIN2, CBFA2T2, CBLN3, CBX5, CC2D1A, CCDC112, CCDC13, CCDC14, CCDC15, CCDC171, CCDC183, CCDC191, CCDC7, CCDC8, CCL1, CCNT2, CCR9, CCSER2, CCT6A, CD19, CD200R1, CD22, CD248, CD72, CDC123, CDC42BPA, CDC7, CDCA7L, CDH16, CDH3, CDHR5, CDK13, CDK14, CELSR1, CENPN, CEP120, CEP290, CEP83, CERS2, CERS4, CES3, CFAP43, CFAP44, CFAP47, CFAP52, CFAP57, CFAP65, CFTR, CHD3, CHD6, CHI3L1, CHL1, CHN2, CHRM4, CHRNA1, CHST2, CILK1, CIT, CKMT2, CLASRP, CLDND1, CLHC1, CLPX, CLUH, CLVS2, CNGA1, CNNM2, CNOT3, CNOT4, CNTN1, CNTN5, CNTN6, CNTNAP5, CNTRL, COBLL1, COL11A1, COL12A1, COL4A6, COL6A3, COL6A5, COLGALT1, COPG1, COPG2, COQ8B, CORO2A, CPA4, CPED1, CPLANE1, CPM, CPO, CPSF4, CPZ, CRIM1, CRIP3, CRKL, CRLF2, CRTC1, CRYZ, CSDE1, CSF1R, CSF2RB, CSNK1D, CSNK1G3, CSRNP2, CSRNP3, CST11, CTNND2, CTSB, CTXN3, CUBN, CUL4A, CWF19L2, CX3CR1, CXADR, CYLD, CYP27C1, CYP4A22, CYP4F12, CYRIA, CYTH4, CYTIP, DAB1, DAGLB, DCAF12L1, DCC, DCHS2, DCLRE1B, DCLRE1C, DCST2, DCX, DDB1, DDC, DDX1, DDX25, DDX50, DGAT2L6, DGKD, DGKG, DGKH, DHCR7, DHPS, DHX15, DHX30, DHX37, DHX57, DIP2B, DIP2C, DLGAP3, DMXL1, DNAH2, DNAH5, DNAH7, DNASE1, DNMBP, DNMT1, DOCK10, DOCK11, DOCK2, DOCK4, DOCK8, DOCK9, DOP1B, DPEP2, DPF3, DPP4, DRC10, DRC5, DRC7, DRD1, DSCAM, DST, DTYMK, DYNC2H1, DYNC2I1, DZANK1, EBF2, EBI3, ECM1, EDC3, EDEM2, EDNRB, EEF1D, EEF2, EGR1, EIF3G, EIF3H, EIF4G1, ELFN2, ELMOD1, ELOVL3, ENAM, ENDOV, ENOX2, ENPP5, ENTREP1, EP300, EPB41L3, EPC1, EPG5, EPHA7, EPHB1, EPHB6, EPM2AIP1, EPN2, EPOR, EQTN, ERCC6L2, ERGIC3, ESF1, ESPNL, ESRP2, ESYT2, EVL, EVPL, EXOC2, FAH, FAM117B, FAM133B, FAM171A2, FAM184B, FANCA, FASTKD5, FAT1, FAT4, FBN1, FBXL12, FBXL15, FCN2, FCRL3, FEM1C, FER1L6, FGD5, FGFR2, FGFR3, FGL1, FGR, FHL1, FIP1L1, FKBP6, FLII, FLNB, FLOT2, FN1, FNDC1, FOXD3, FOXK2, FOXS1, FPR3, FRYL, FSAF1, FZD10, G3BP1, GALNT17, GAPVD1, GARIN6, GART, GASK1B, GATAD2A, GBA2, GBP7, GCNT2, GDF9, GFPT2, GGA3, GGN, GGT7, GH2, GIMAP6, GIMAP8, GK5, GLCCI1, GLI1, GLI2, GLIS1, GLIS3, GLP1R, GLRX3, GLYAT, GMNC, GMPPA, GMPR2, GNA11, GNA14, GNL2, GNL3, GNPAT, GOLGB1, GPAT2, GPATCH8, GPBP1, GPCPD1, GPHA2, GPR119, GPR171, GPR82, GPRC6A, GRAMD1C, GRAMD4, GRIK1, GRIN1, GRK5, GRK6, GRM4, GRM8, GTF3C1, GTF3C3, GYG1, GZMA, H1-8, H4C8, HABP2, HAPSTR1, HCN2, HDAC7, HDC, HDGFL2, HEATR5B, HEG1, HELZ2, HEMGN, HERC6, HHIPL2, HIP1R, HIPK1, HIVEP1, HIVEP2, HK2, HMCN1, HMGB4, HMGCR, HMGCS2, HNRNPAB, HNRNPK, HNRNPLL, HPS6, HPSE, HS3ST6, HSPA13, HTT, HYCC1, IAH1, IARS1, ICAM2, IFNA4, IFNLR1, IFT140, IFT172, IGF2R, IGFLR1, IGFN1, IGSF1, IGSF10, IGSF9B, IL12RB1, IL16, IL6R, INMT, INPP4B, INPP5K, INSRR, INSYN2A, IPMK, IPO4, IPO7, IQGAP2, IRAK2, ITGA11, ITGB1, ITIH1, ITM2C, ITPRID1, ITPRIPL1, ITSN2, JAKMIP1, JMJD1C, KANK1, KANK2, KANSL1L, KAT6A, KAZALD1, KCNH1, KCNK17, KCNT2, KCTD14, KCTD16, KDM1B, KDM4A, KDM5B, KDM5C, KDM8, KIAA0319L, KIAA0753, KIF11, KIF14, KIF1A, KIF21A, KIF21B, KIF3C, KIF4B, KIF6, KIR2DS4, KLC2, KLF11, KLF15, KLHDC10, KLHL17, KLHL20, KLHL21, KLHL36, KMT2B, KMT2D, KMT2E, KPNA7, KRABD2, KRT24, KRT38, KRT72, KRT82, KRTAP10-4, KRTAP5-6, KRTAP5-7, KRTAP9-8, LAMA1, LAMA2, LAMA4, LAMC1, LAMC2, LARGE2, LARP4B, LATS1, LBP, LCE3A, LCOR, LDB3, LDLR, LFNG, LGALS8, LGR5, LIG3, LMBRD1, LMOD1, LMTK2, LMX1A, LNX2, LONP1, LPA, LPCAT3, LPP, LRP1, LRP2, LRP5, LRP6, LRPPRC, LRRC10, LRRC31, LRRC37A3, LRRC42, LRRC51, LRRC75B, LRRK1, LRRTM3, LRWD1, LSS, LTBP3, LTF, LUC7L, LUZP4, LZTR1, MACC1, MACF1, MADCAM1, MADD, MAGEC1, MAGI1, MAML3, MAN2A1, MAOA, MAP1B, MAP2, MAP2K3, MAP6D1, MAP9, MAPK8, MAPK8IP1, MAPK9, MBD3, MBD5, MBNL1, MBTD1, MCEMP1, MCM5, MCPH1, MED10, MED12, MED12L, MED13L, MED23, MEF2D, MEGF8, MEPCE, MIB2, MIS18BP1, MITF, MKNK2, MLF2, MLXIP, MMP15, MOB3C, MOV10, MOV10L1, MPHOSPH9, MROH2B, MRPL48, MRPL54, MRPS27, MRS2, MRTFB, MTF1, MTFR1, MTNR1B, MUC13, MUC16, MUC2, MUC4, MUC5B, MUC6, MUSK, MX2, MYBBP1A, MYBL2, MYBPC2, MYCBP2, MYCBPAP, MYD88, MYH6, MYH7B, MYH9, MYO1A, MYO1B, MYO1C, MYO1H, MYO3A, MYO5B, MYOM2, MYPN, N4BP1, NAA38, NAA40, NAALAD2, NACAD, NAP1L4, NAT1, NAV3, NBEA, NBEAL2, NCAM1, NCAPD3, NCAPH, NCKAP1L, NCKAP5, NCOA5, NCOR2, NCR1, NDC80, NDUFA10, NDUFA8, NDUFAF6, NDUFV3, NECAB3, NEFH, NEK6, NELFB, NELL1, NEXMIF, NF1, NFE2L3, NFIC, NFKBID, NLGN3, NLN, NLRP2, NLRP7, NMBR, NME6, NOBOX, NOD2, NOM1, NOP2, NOS1, NOS3, NPHP4, NPNT, NPTX2, NPTXR, NPY5R, NR1I2, NRIP1, NRK, NSD1, NSL1, NSUN6, NT5E, NTRK2, NUDT13, NUDT16L1, NUP155, NUP210, NUP93, NXPE2, OBSCN, ODAD1, OGN, OGT, OLAH, OLFM3, OPLAH, OR10Q1, OR13F1, OR1A2, OR1F1, OR1J2, OR2B11, OR2B6, OR2F2, OR2J2, OR2M2, OR2T3, OR2W3, OR4C11, OR4D9, OR4M2B, OR4X2, OR51I2, OR6B2, OR6C1, OR6C2, OR6C6, OR6M1, OR6S1, OR6V1, ORM1, OSBPL3, OTOP1, OTUD4, P2RX2, P2RX7, PABPC1, PABPC1L2A, PABPC1L2B, PAFAH2, PAGE3, PAPOLA, PAQR3, PARP12, PASK, PATZ1, PBRM1, PBX2, PBXIP1, PCCB, PCDH7, PCDHGA11, PCED1A, PCLO, PCM1, PCNX3, PCOLCE2, PCSK4, PCSK7, PCYOX1, PDCD11, PDCD4, PDE4DIP, PDLIM4, PDS5A, PDXDC1, PDZD2, PELP1, PENK, PEX1, PFKFB1, PFKM, PGAM5, PGC, PGM3, PHC3, PHF10, PHF8, PHKA2, PHLDB3, PHOX2B, PIAS4, PIDD1, PIEZO1, PIGQ, PIK3C2A, PIK3CG, PIK3R4, PIP5KL1, PIPOX, PITRM1, PKD1L2, PKHD1, PKP4, PLA2G12B, PLCH1, PLCXD1, PLEKHA7, PLEKHG3, PLEKHG4B, PLIN4, PLOD1, PLXNA3, PLXNA4, PLXNB1, PLXND1, PMEL, PNKP, PNPLA2, PNPLA6, PNPLA8, POC5, POGK, POGZ, POLI, POLR1E, POLR2A, POLR2B, POP5, PORCN, POSTN, POTEM, PPARD, PPAT, PPFIA1, PPP1R3C, PPP2R1B, PPP2R5A, PPP4R4, PPRC1, PRC1, PRCP, PRDM16, PRELP, PREX2, PRICKLE2, PRICKLE3, PRKAR1B, PRKCA, PRKCB, PRKX, PROKR2, PRPF39, PRPF4, PRPF8, PRPS2, PRR16, PRR27, PRSS23, PRSS3, PRSS38, PRSS41, PSEN2, PSG5, PSME3IP1, PTCD3, PTCH1, PTGER3, PTGES2, PTOV1, PTPN12, PTPN3, PTPRF, PTPRJ, PTPRN2, PTPRU, PUSL1, PXK, PYDC1, QTRT1, R3HDM1, R3HDM2, RAB30, RAB3GAP2, RABEP1, RABGAP1, RAD52, RALGAPA1, RALGAPA2, RALGAPB, RAMP3, RANBP2, RANBP9, RAPGEF2, RAPGEF4, RAPH1, RAPSN, RARA, RASA2, RB1CC1, RBM14, RBM26, RBP7, RC3H1, RECQL5, REEP2, RELN, RERE, RETREG3, RFX3, RFX4, RGS19, RGS5, RGS7, RHBDF2, RHEBL1, RHOBTB2, RIC1, RIC8A, RILPL2, RIMBP2, RIMS3, RINL, RIPOR1, RIPOR2, RIT2, RLN2, RMND1, RNF123, RNF141, RNF144A, RNF213, RNF40, RNF43, RNF6, RNH1, ROBO3, ROBO4, RPAP2, RPE65, RPS6KL1, RPTN, RRAGB, RSPH4A, RSRC1, RSU1, RTCB, RTN4RL1, RUSC2, RYR3, S100G, SACK1G, SAMD8, SAMM50, SASH1, SBNO2, SBSN, SCAPER, SCARB1, SCCPDH, SCIN, SCMH1, SCN10A, SCN1A, SCN2A, SCN3A, SCN5A, SCNN1D, SCNN1G, SCOC, SCP2, SCRIB, SCYL1, SDHA, SDK1, SDK2, SEC24A, SELENBP1, SELP, SEMA3E, SEMA3F, SEMA5B, SENP6, SEPTIN9, SERAC1, SERPINB4, SERPINC1, SESN3, SET, SETD1B, SETD5, SETD7, SF3B1, SF3B3, SGTB, SH3GL1, SH3RF3, SHC2, SHCBP1, SHISA2, SHMT2, SHPRH, SIDT2, SIGLEC9, SIK1, SIN3A, SIRT4, SKA2, SKOR1, SLAMF6, SLC12A4, SLC12A8, SLC13A2, SLC16A13, SLC17A6, SLC17A7, SLC17A9, SLC23A3, SLC24A1, SLC24A3, SLC25A26, SLC25A28, SLC25A6, SLC26A7, SLC27A5, SLC2A1, SLC30A6, SLC30A9, SLC37A2, SLC38A7, SLC39A5, SLC43A1, SLC45A2, SLC4A10, SLC4A8, SLC52A2, SLC5A9, SLC6A17, SLC6A3, SLC6A9, SLC7A2, SLC7A7, SLC8A1, SLC9A1, SLC9A3, SLC9A5, SLFN11, SLFN12, SLFN14, SLIT1, SLITRK2, SMC4, SMC5, SMCR8, SMG5, SMG7, SNAP91, SNAPIN, SNED1, SNRNP200, SNX25, SNX29, SOAT1, SORL1, SOX9, SP140, SPAG5, SPAG9, SPAST, SPATA20, SPATA31D1, SPATS1, SPEG, SPG11, SPICE1, SPINDOC, SPMIP3, SPOCK3, SPRED1, SPRR3, SPRYD3, SPTA1, SPTBN2, SPTBN5, SPTLC2, SPTY2D1, SRCAP, SREBF2, SRI, SRM, SRPX, SRRM1, SRRM2, SRRM5, SSX5, ST13, STAB1, STAG3, STAM, STAMBP, STARD9, STEAP3, STK10, STK24, STRN, STX3, SUDS3, SUGP1, SULT1A2, SUPT16H, SV2C, SVIL, SWSAP1, SYNE1, SYNE2, SYNGAP1, SYNGR1, SYNJ2, SYNPO, SYNPR, SYT16, SYT4, SYTL3, SZT2, TAAR8, TACC2, TAF2, TBC1D1, TBC1D10A, TBC1D15, TBC1D8B, TBCK, TBL3, TBX21, TCERG1, TCF12, TDRD5, TDRD6, TELO2, TENM1, TENM2, TENM4, TENT5C, TEP1, TESK2, TET2, TEX2, TGM3, TGM7, THADA, THAP9, THBS4, THSD7A, TLE3, TLL1, TLN1, TM9SF4, TMC1, TMC4, TMC5, TMEM100, TMEM11, TMEM14B, TMEM170B, TMEM171, TMEM174, TMEM218, TMEM258, TMEM39A, TMEM39B, TMEM69, TMEM87A, TMEM87B, TMPRSS15, TMTC2, TMX1, TNFRSF19, TNIK, TNNC1, TNPO3, TNXB, TOGARAM2, TOMM70, TOP2B, TOP6BL, TOPBP1, TPCN1, TPH1, TPRA1, TPRKB, TPSG1, TRABD, TRAM1L1, TRAPPC12, TRIM17, TRIM37, TRIM5, TRIM66, TRIM72, TRIM9, TRIP11, TRIP4, TRO, TRPS1, TSC2, TSEN34, TSPOAP1, TSSC4, TTC12, TTC27, TTC7A, TTLL1, TTLL5, TTLL9, TTN, TXLNG, TXNDC16, TXNL1, TYK2, TYRP1, U2AF1, UBA6, UBAC1, UBE4A, UBE4B, UBLCP1, UBR2, UBR4, UBTD2, UBTF, UBXN11, UGP2, UGT2A3, UGT2B4, ULBP1, UNC5B, UPF1, UPP2, USE1, USH1C, USP28, USP34, USP47, USP49, USP5, USP54, USP7, USP8, UTP20, UTP25, VAC14, VAV2, VCAN, VCL, VCP, VIPAS39, VPS13A, VPS13B, VPS16, VPS18, VPS35L, VPS37D, VPS53, VSIG8, VSX2, VWA2, VWA8, VWDE, VWF, WASF1, WASF3, WASHC4, WDFY4, WDR19, WDR25, WDR6, WDR62, WDR87, WFIKKN2, WSB1, WSCD1, WWC2, WWP1, WWP2, XIRP2, XKRX, XPO1, XPO6, XRN1, YIF1A, ZBBX, ZBTB14, ZBTB34, ZBTB39, ZBTB40, ZBTB46, ZCCHC24, ZDBF2, ZDHHC11, ZDHHC16, ZFAT, ZFP37, ZFR2, ZFYVE26, ZHX2, ZKSCAN3, ZMYND10, ZMYND8, ZNF133, ZNF138, ZNF155, ZNF185, ZNF20, ZNF230, ZNF235, ZNF280D, ZNF319, ZNF320, ZNF345, ZNF354A, ZNF384, ZNF394, ZNF423, ZNF429, ZNF44, ZNF442, ZNF443, ZNF461, ZNF469, ZNF492, ZNF493, ZNF526, ZNF560, ZNF600, ZNF623, ZNF627, ZNF644, ZNF648, ZNF692, ZNF750, ZNF761, ZNF77, ZNF774, ZNF780A, ZNF780B, ZNF786, ZNF830, ZNF835, ZNF846, ZP1, ZSWIM4, ZW10, ZYG11A
Column: EMS206315-supplement-Supplementary_Table_5.xlsx-Sheet1-Gene_ensGene

Genes (50): A2ML1, ABLIM3, ACTR5, AGO1, ASAP1, ATG9B, ATRNL1, CES1, CTBP1, DAND5, DHX8, DLC1, EREG, GADD45A, GAL3ST1, GALNT2, GFM2, GPRC5C, LILRA6, LRRC37B, MCM10, NRAS, NRXN2, OR10D3, OR6C65, P2RY8, PATJ, PDE12, PHRF1, PLAGL1, PLEC, PLEKHG4, PNRC1, PPARGC1B, RASAL1, RYR2, SLC2A8, SLC35G5, SLC51B, SMARCA4, TET2, TIMCC, TLX3, TNRC6B, TRIOBP, UPK3B, WDR44, WNT6, ZNF232, ZNF98
Column: EMS206315-supplement-Supplementary_Table_6.xlsx-gene_and_disease_association-Gene

Paper: PMC7617808
